Source: Rummagene, which extracts columns of genes from supplementary tables. Genes are given as human symbols even where the study used another organism, and not in the table's order.

Genes (38): ACTB ADIPOQ AFM AHSG ALDOB APMAP APOA2 APOA4 APOE APOH ASL C4A CD44 CFP COMP F13A1 F13B FAH FH GC GOLM1 GPI GPLD1 GPX3 GRN GSN HPD IDH1 IGF1 IGFALS PCYOX1 PON1 RBP4 SOD3 TF THBS4 TKT TTR
Column: Data_Sheet_1.docx-13-Gene_name
Caption: 1. Meanwhile, the Good’s coverage in all groups was 99%, indicating adequate community coverage (**Supplementary Table 2**)  Click here for additional data file

Genes (20): C6 CP CRISP3 CROCC CTSC ECM1 FGL2 GMEB1 HP IGH IGLL1 ITIH1 ITIH4 LBP LRP2 MTOR PLA2G7 SERPINA10 SERPINF2 VASN
Column: Data_Sheet_1.docx-14-Gene_name
Caption: 1. Meanwhile, the Good’s coverage in all groups was 99%, indicating adequate community coverage (**Supplementary Table 2**)  Click here for additional data file

Genes (14): APOA2 APOA4 CD44 CTSC FGL2 GPI GPLD1 HP HPD IDH1 ITIH4 LBP PLA2G7 SOD3
Column: fmicb-13-809139.nxml--Gene_name
Caption: As shown in **Table 4**  Kyoto encyclopedia of genes and genomes (KEGG) pathway enrichment analysis of significantly different proteins in serum among control and different inulin treatment groupsPIGPLDHPDLOC100138645IDH1SOD3CD44APOA4APOA2GPICATHL1HPLBPSERPINA3-3SERPINA3-7SERPINA3-5CTSCFGL2PLA2G7ITIH4

Paper: PMC9037088
